Gene lists read by software from the paper's tables and supplementary files (Rummagene). Names were converted to human gene symbols, whatever the organism studied; row order is not kept.

Genes (17): ACKR2, ATP5PF, C6, C7, C9, CD80, CENPX, CLIC1, F7, F8, F9, HMX1, MSH5, NDUFA2, SEMA4D, TWF1, UBA7
Column: ijms-25-12509.nxml-Table_2-Unnamed_0

Paper: PMC11640821
